Source: Rummagene, which extracts columns of genes from supplementary tables. Genes are given as human symbols even where the study used another organism, and not in the table's order.

Genes (5): YTHDF3, METTL3, METTL16, IGF2BP3, SLC5A3
Column: pone.0306043.s001.docx-0-Primer_name

Genes (24): E2F2, TOX2, CA1, TBCEL, BPGM, SLC14A1, HBG1, ALAS2, STXBP6, PTH2R, PAQR9, IFIT1B, GUCA2B, KRT1, ITLN1, HBE1, HBG2, SFRP2, FBXL13, MARCHF3, KIF26A, ADAT1, FECH, ZNF248
Column: pone.0306043.s001.docx-2-Gene_Symbol

Paper: PMC11293636
